Source: Rummagene, which extracts columns of genes from supplementary tables. Genes are given as human symbols even where the study used another organism, and not in the table's order.

Genes (11): CDC45 KDM1A RAD21 RANBP1 RPS6 SMARCA4 SMARCB1 UBE2I XRCC6 YY2 ZNF548
Column: cancers-12-01824.nxml--Drug_Target
Caption: to predict the best combination of target-response biomarkers. For the final list of hypotheses (**Table 1**)  Ranking of drug targets and associated predictive mutation biomarkers for small cell lung cancer (SCLC) cell lines using DrugSniperCREBBPTRRAPTPRNPM1SMARCA4RB1EPHA5PRKG1TTBK1

Genes (9): CREBBP EPHA5 NPM1 PRKG1 RB1 SMARCA4 TPR TRRAP TTBK1
Column: cancers-12-01824.nxml--Mutation_Biomarker

Paper: PMC7408696
